Source: Rummagene, which extracts columns of genes from supplementary tables. Genes are given as human symbols even where the study used another organism, and not in the table's order.

Genes (10): IGF2, IHH, IRS4, KCNJ2, LMO2, PAX3, SOX9, TAL1, TFAP2A, WNT6
Column: NIHMS1793932-supplement-Supplementary_Tables.xlsx-Supplementary_Table_3-Unnamed_7

Paper: PMC9186125
